Paper: PMC3664578 (part 8 of 11)
Gene lists read by software from the paper's tables and supplementary files (Rummagene). Names were converted to human gene symbols, whatever the organism studied; row order is not kept.

Column: pone.0064868.s002.xlsx-SI_FigsS1-S3-Steid_et_al_EBVpos_HL_v_GC_increased_LIMMA_p_0_01_FC_2_n_1655
Genes (1411): A1CF, AAGAB, AAK1, ABCA8, ABCC1, ABCC10, ABI2, ABTB2, ACAA2, ACE, ACOT11, ACSL4, ACSM2A, ACSS2, ACTL8, ACVR1B, ACVR2B, ADAM22, ADAM33, ADAM8, ADAMTS10, ADAMTS13, ADAMTS18, ADAMTS2, ADAMTS5, ADAMTS6, ADAMTSL4, ADAP1, ADARB1, ADCY1, ADD2, ADGRE1, ADIG, ADM5, ADRB2, AEN, AFF1, AGAP2, AGAP4, AGBL4, AGFG1, AGFG2, AGPAT3, AGPAT4, AHCYL1, AHNAK, AK4, AKAP12, AKIP1, AKR1C1, AKT1S1, AKT3, ALDH8A1, ALK, ALOX15B, ALS2, AMER2, AMH, AMPD2, AMPH, ANGPT1, ANGPTL4, ANKRD13D, ANKRD22, ANKRD36, ANKRD52, ANO10, ANO8, ANPEP, AOPEP, AP2A1, AP3D1, APCDD1L, APLP1, APOBEC3G, APOE, APOL1, APOL2, APOL4, APOL6, AQP9, ARHGAP23, ARHGAP26, ARHGAP29, ARHGAP30, ARHGAP5, ARHGEF1, ARHGEF10L, ARHGEF11, ARHGEF12, ARHGEF15, ARHGEF17, ARHGEF2, ARHGEF28, ARHGEF40, ARID3A, ARID3B, ARID5A, ARMH1, ARVCF, ASCL1, ASIC1, ASPNAT, ASTN2, ASXL1, ASXL3, ATF3, ATF5, ATG16L2, ATG9A, ATOSB, ATP10B, ATP11A, ATP1B1, ATP1B2, ATP2A2, ATP2B2, ATP2B3, ATP2B4, ATP6V0A2, ATP6V0E1, ATP6V1H, ATP8B1, ATP8B2, ATP9A, AVIL, B2M, B3GNT5, B4GALNT1, B4GALNT3, B4GALT2, B4GALT5, BACE1, BAHCC1, BATF, BATF2, BATF3, BAZ2A, BBC3, BCAS1, BCAT2, BCL2, BCL2L1, BCL2L14, BCL3, BCL9L, BCORL1, BDNF, BDP1, BHLHE40, BMERB1, BMP1, BRD4, BRSK1, C11orf86, C14orf132, C17orf67, C1QA, C1QB, C1QC, C5orf24, C6orf132, CA12, CACHD1, CACNA1C, CACNA1D, CACNB3, CACUL1, CALD1, CALM3, CALR, CAMK1D, CAMK2N1, CAMK2N2, CAMKMT, CAMSAP1, CAMSAP2, CAMTA2, CAPN1, CAPN2, CAPS, CAPSL, CARD10, CARD9, CARM1, CASKIN1, CASP10, CASS4, CASZ1, CBR3, CBX6, CCDC102B, CCDC150, CCDC152, CCDC157, CCDC181, CCDC33, CCDC40, CCDC50, CCDC85C, CCL13, CCL17, CCL19, CCL22, CCL5, CCL8, CCND2, CCR1, CCR7, CD209, CD274, CD276, CD36, CD40, CD44, CD70, CD80, CD86, CDC14B, CDC25A, CDC42BPA, CDC42BPB, CDH7, CDH8, CDK13, CDK5R2, CDKN1A, CDKN1C, CDS1, CEBPB, CELF5, CELSR3, CEND1, CEP126, CES4A, CFAP410, CFAP91, CFLAR, CFP, CFTR, CGN, CGNL1, CHD2, CHST7, CIMAP1B, CISH, CLASP1, CLC, CLCN5, CLEC10A, CLEC5A, CLIP1, CLNS1A, CLSTN2, CLSTN3, CMAS, CMTM3, CMTM4, CNIH2, CNIH4, CNTROB, COA1, COA8, COL1A1, COL1A2, COL4A5, COL5A2, COL6A1, COL6A3, COL6A5, COL7A1, COL9A2, COLGALT2, COMT, COX5B, CP, CPD, CPEB3, CPNE4, CPNE7, CPSF2, CPVL, CREB5, CRYBA1, CSF1, CSF1R, CSF2, CSF3, CSRNP2, CTNND2, CTNS, CTSB, CTSC, CTTN, CX3CL1, CX3CR1, CXADR, CXCL1, CXCL10, CXCL2, CXCL9, CXCR3, CYB561, CYGB, CYP19A1, CYP1A2, CYP27B1, CYP2C18, CYP4F12, CYP4Z1, CYTH2, DAND5, DAPK1, DBN1, DCAF4L1, DCAF8, DCBLD1, DCLK1, DCUN1D3, DCX, DDHD1, DDR1, DENND2B, DENND4C, DENND5A, DGAT2, DGKG, DHCR7, DHRS2, DHX33, DHX34, DLG5, DLGAP4, DLK1, DLL4, DLX4, DNAH12, DNAH3, DNAI1, DNAI2, DNAJC22, DND1, DNMT3A, DNPEP, DOK2, DPF1, DPP4, DPPA3, DPPA4, DPY19L1, DRC4, DRC9, DSE, DST, DTX3, DUOX1, DUSP1, DUSP16, DUSP22, DUSP3, DUSP4, DUSP5, DUSP8, DYNC2LI1, E2F3, EBI3, ECPAS, EDA, EEF1D, EEF2K, EFEMP2, EFHD2, EFNA5, EFNB3, EGFL7, EGLN3, EHBP1, EHF, EIF3B, ELAVL3, ELF3, ELL2, ELOVL7, ELP2, EMID1, EMILIN2, EML1, EML2, EML5, EMP3, ENKD1, ENO3, ENOX2, ENTPD6, ENTREP3, EP400, EPB41L4B, EPDR1, EPHA5, EPHB3, EPHB4, EPN1, EPN2, EPOP, ERC1, ERC2, ERF, ESR1, ETS2, ETV5, ETV6, EXOC3L2, EXOSC2, F12, F13A1, F2R, FAAP20, FAM107A, FAM133A, FAM161B, FAM169A, FAM20C, FAM219A, FAM78B, FANCD2, FAT3, FBF1, FBLIM1, FBXL17, FBXL19, FBXW12, FCGR3B, FDXR, FER, FERMT1, FGF2, FGFR1, FGL2, FGR, FIBCD1, FKBP4, FLCN, FLNA, FLRT3, FLVCR2, FMN2, FNBP1L, FNIP2, FOLH1, FOSB, FOSL2, FOXC1, FOXC2, FOXH1, FSCN1, FSTL3, FUS, FUT7, FXR1, FZD2, G3BP1, G6PC3, GABBR1, GABRB2, GABRQ, GADL1, GAK, GALM, GALNT15, GALNT2, GALNT8, GAP43, GAREM1, GBP4, GDF11, GGA1, GGT1, GIT1, GJC1, GLB1L3, GLDN, GLIS3, GNA15, GNL3L, GNLY, GOLGA2, GOLIM4, GOPC, GPA33, GPATCH2L, GPHN, GPR132, GPR161, GPR20, GPR26, GPR63, GPR84, GPRIN2, GPSM1, GRAMD1A, GRAMD1B, GREM2, GRIN2C, GSPT1, GSS, GTF3A, GTPBP1, GYPB, GZMB, GZMH, H1-10, HABP4, HAPLN3, HAS1, HCAR3, HDAC10, HDGFL3, HEATR6, HECTD1, HELB, HELLS, HEMK1, HERC5, HEXIM1, HHAT, HIPK2, HK2, HK3, HNRNPA1, HNRNPD, HNRNPUL2, HOXB4, HOXB9, HOXC6, HOXD13, HOXD8, HS3ST5, HS6ST3, HSF4, HSPA12A, HSPA6, HSPB8, HSPG2, HTATIP2, HTR6, HUWE1, HYAL3, HYDIN, ICAM1, ICAM5, ID2, ID4, IDO2, IDS, IDUA, IER3, IFFO2, IFIT2, IFITM1, IGF1R, IGF2BP1, IGF2BP2, IGF2R, IGFBP5, IGSF3, IGSF9B, IKZF4, IL13, IL15, IL15RA, IL17C, IL17RA, IL17RC, IL18BP, IL1B, IL1R1, IL1R2, IL1RN, IL22RA2, IL2RA, IL4I1, IL5RA, IL6, INTS9, IPO11, IQCF1, IQSEC3, IRAK3, IRF1, IRF2BPL, IRF5, IRX2, ITGA3, ITGAX, ITGB5, ITPK1, ITPRIPL2, JAG1, JAG2, JAKMIP1, JPH4, JUN, JUNB, JUND, KAT2A, KAZN, KCNA1, KCNC2, KCNC3, KCNC4, KCND3, KCNJ2, KCNJ6, KCNN2, KCNN4, KCNQ2, KCNT2, KCP, KCTD11, KCTD17, KDELR1, KDM6B, KDSR, KHDRBS3, KIAA1549L, KIF19, KIF21A, KIF23, KIFC2, KLC2, KLF16, KLF7, KLF9, KLHDC9, KLHL17, KLHL28, KLK3, KNOP1, KRABD3, KSR1, KTN1, LAMP3, LCE1E, LDB3, LDLR, LDLRAD3, LEF1, LENG8, LFNG, LGALS1, LGALS3, LHFPL3, LHFPL4, LHFPL6, LILRA3, LILRB2, LILRB3, LIMD1, LIN28A, LIN28B, LINGO2, LINS1, LLGL1, LMLN, LMNA, LMNTD2, LOC730098, LOX, LPP, LRCH4, LRFN3, LRP11, LRP12, LRRC32, LRRC37A3, LRRC56, LRRFIP1, LRRFIP2, LRRTM2, LTA, LTBP4, LY6G5C, LZTS2, MACF1, MACIR, MAMDC4, MAML2, MANEAL, MAOA, MAP1A, MAP1B, MAP2K7, MAP3K19, MAP4, MAP6, MAPK11, MAPKAPK3, MAPKBP1, MAPRE3, MARCHF11, MARCKS, MARCO, MARVELD2, MARVELD3, MAST4, MAT1A, MAZ, MB21D2, MBD3L1, MBOAT7, MCAM, MCM3AP, MCTP1, ME1, MED25, MEIOC, MEIS1, MEIS3, MELTF, MEOX1, MEX3A, MFSD11, MGRN1, MGST3, MICAL2, MIER2, MIIP, MINDY1, MINK1, MKNK1, MLEC, MLLT3, MLPH, MMD, MMP14, MNX1, MOB3B, MORF4L2, MPHOSPH8, MPPED2, MPV17L, MROH6, MRPL38, MRPL41, MRPL52, MRPS5, MS4A3, MSC, MSRB2, MSRB3, MT-ND2, MT-ND6, MT1E, MT1F, MT1G, MT1H, MT1HL1, MT1X, MT2A, MTA1, MUC1, MUC5AC, MUCL3, MVB12B, MXRA8, MYADM, MYB, MYCBPAP, MYL10, MYO10, MYO19, MYO1C, MYO1F, MYO1G, MYO3B, MYOF, MYOZ1, MYRIP, MZF1, MZT2B, N4BP2L1, N4BP2L2, NAA30, NABP1, NACC1, NAMPT, NANOG, NAP1L4, NASP, NAV1, NAV2, NBAS, NBL1, NCAM1, NCAN, NCKAP5L, NDFIP2, NDOR1, NDST1, NDUFB1, NDUFS8, NECTIN2, NENF, NEURL3, NFAM1, NFASC, NFAT5, NFATC2IP, NFIB, NFIC, NFIX, NFKBIA, NFKBID, NFKBIZ, NFRKB, NHERF4, NHLH1, NIBAN2, NICOL1, NIPSNAP1, NLGN2, NLN, NLRC5, NME7, NOD1, NOL3, NOL4L, NOP53, NOS1, NOTCH2, NPDC1, NPEPL1, NPHP4, NR2F2, NR4A3, NR6A1, NRCAM, NRIP3, NRN1, NRP2, NRXN3, NSF, NT5DC3, NTRK3, NXNL1, NYX, OBSL1, OCIAD1, ODAD1, ONECUT2, OPA3, OPCML, OPHN1, ORAI2, OSBP2, OSBPL6, OSM, OTP, OTUB1, OTUD7B, OXTR, P4HA2, P4HA3, PAAF1, PABPN1, PAGR1, PAK1, PAQR6, PAQR7, PARM1, PARP10, PARP9, PARVB, PATL1, PBRM1, PBX1, PBX4, PCBP2, PCBP4, PCDHA9, PCED1A, PCGF2, PCNX1, PCOLCE, PCSK2, PCSK5, PDCD6, PDE1A, PDE4C, PDGFB, PDGFRA, PDGFRL, PDLIM5, PDLIM7, PDXK, PERP, PGAP1, PGF, PGM5, PGPEP1, PHETA1, PHF21B, PHKA1, PHKB, PHLDA1, PHLDA2, PHLDB1, PHLDB2, PIEZO1, PIGT, PIK3R5, PIMREG, PIWIL2, PKP4, PLA1A, PLA2G4C, PLA2G4F, PLAUR, PLCXD3, PLEKHA3, PLEKHA5, PLEKHG2, PLEKHH3, PLEKHN1, PLG, PLIN5, PLOD3, PLP2, PLVAP, PML, PODNL1, POLR1B, POLR1C, POMT2, PORCN, POTEM, POU3F1, PPARGC1B, PPFIA3, PPFIBP1, PPP1R12B, PPP1R13L, PPP1R9A, PPP2R1B, PPP6R2, PPT2, PRDM13, PRDX2, PRL, PROSER2, PROSER3, PROX1, PRR11, PRRT3, PRSS16, PRSS23, PRSS53, PSD, PSEN2, PSG6, PSIP1, PSMB7, PSMD7, PSME2, PSTPIP2, PTGDR, PTGIR, PTK6, PTP4A3, PTPN13, PTPN9, PTPRA, PTPRF, PTPRG, PTPRO, PXDC1, PYCR1, QKI, QNG1, QSOX1, RAB11FIP3, RAB13, RAB3C, RAB3IP, RAB40C, RAB6A, RALB, RAPGEF2, RARA, RARG, RASEF, RASSF4, RBFOX1, RBFOX3, RBM22, RBMS1, RBP1, RBPJ, RCAN2, RCN1, RDH11, RDH5, RDX, RECK, REPS2, RFFL, RFPL2, RFPL3, RGMB, RHBDD1, RHBDL3, RHEBL1, RHOBTB3, RHOF, RIDA, RILPL1, RIMS2, RIOK3, RIPOR1, RNF130, RNF145, RNF157, RNF182, RNF183, RNF19A, RNF207, RNF213, RNF31, RORA, RORC, RPL13, RPL27A, RPL35A, RPL37A, RPL38, RPL7, RPS19, RPS6KA2, RPS6KL1, RPS9, RRAD, RTCB, RTN1, RTN2, RUNDC3A, RUNX1, S100A2, S100A9, SAMHD1, SAP30L, SCARB2, SCD5, SCLY, SCN11A, SCN1B, SCN3B, SCN8A, SCRIB, SCUBE3, SDK2, SEC14L3, SEC14L4, SEC61A2, SECTM1, SEMA3F, SEMA4C, SEMA6A, SEMA6C, SEMA6D, SEMA7A, SEPTIN12, SERPINB1, SERPINB6, SERPINE1, SESN2, SEZ6L, SEZ6L2, SF3A2, SFTPB, SFXN3, SFXN5, SGMS2, SH3BP2, SH3GL3, SH3RF2, SHB, SHOX, SHOX2, SHROOM1, SIK3, SIM2, SIX1, SIX3, SIX5, SKAP2, SKIL, SLAMF8, SLC11A2, SLC16A3, SLC17A6, SLC19A1, SLC20A1, SLC22A1, SLC22A25, SLC22A3, SLC22A4, SLC25A16, SLC25A23, SLC25A29, SLC25A37, SLC26A11, SLC26A4, SLC27A2, SLC28A2, SLC2A13, SLC2A3, SLC2A6, SLC35D4, SLC35E1, SLC35E4, SLC35F1, SLC35F6, SLC35G3, SLC37A1, SLC37A3, SLC39A14, SLC39A6, SLC43A3, SLC4A11, SLC52A2, SLC5A3, SLC60A2, SLC67A1, SLC7A8, SLC8A1, SLC9A5, SLF2, SLITRK6, SMAD6, SMARCA2, SNAP25, SNF8, SNPH, SOCS1, SOCS2, SOCS3, SOD2, SORBS1, SORBS2, SORBS3, SORD, SOX11, SOX13, SOX4, SOX6, SPACDR, SPAG9, SPATA24, SPATA2L, SPATA33, SPATS2L, SPG7, SPIN2A, SPIRE1, SPOCD1, SPPL3, SPR, SPSB4, SPTAN1, SQLE, SQSTM1, SRCIN1, SREK1, SRGAP1, SRGAP2, SRGAP2C, SRRM2, SSBP4, SSC4D, ST3GAL3, ST6GALNAC6, ST8SIA4, STAC, STARD8, STAT1, STAT5A, STC1, STC2, STEAP1B, STEAP3, STEAP4, STK32A, STK32C, STK33, STK36, STOML1, STPG1, STRC, STX1A, STYK1, SUB1, SUN1, SUOX, SUPT16H, SUZ12, SVEP1, SYDE1, SYMPK, SYNGAP1, SYNPO, SYT12, SYT13, SYTL3, TAB3, TAGLN, TAGLN2, TAOK1, TAP1, TBC1D10A, TBC1D22B, TBX21, TBX5, TBXA2R, TCF15, TCF7L2, TCTN2, TDG, TDRD9, TECPR2, TENM2, TENT5A, TFAP2B, TFAP2D, TFAP4, TFPI2, TFR2, TGFB2, TGFBI, TGM1, THBS2, THRA, THSD7A, THUMPD3, TIAM1, TIMCC, TIMM8A, TIMP1, TIMP3, TJAP1, TJP2, TLCD5, TLE2, TLR8, TMED9, TMEFF2, TMEM106A, TMEM106C, TMEM108, TMEM132A, TMEM164, TMEM17, TMEM184A, TMEM184B, TMEM190, TMEM212, TMEM217, TMEM231, TMEM232, TMEM273, TMEM43, TMEM44, TMEM54, TMEM63A, TMEM63B, TMEM67, TMEM92, TMIGD2, TMOD1, TMPRSS6, TMTC1, TNF, TNFAIP2, TNFAIP3, TNFAIP6, TNFRSF10B, TNFRSF11A, TNFRSF12A, TNFRSF8, TNFSF10, TNFSF9, TNIP1, TNIP2, TNN, TNPO2, TNRC18, TNRC6A, TOMM40, TPGS1, TPRN, TRA2A, TRAF1, TRD, TREML4, TRIM10, TRIM15, TRIM4, TRIM46, TRIM67, TRIR, TRMT9B, TRPC1, TSC22D2, TSHZ2, TSLIG3A, TSPAN4, TTC17, TTC38, TTC39A, TTLL5, TTLL6, TUBA1A, TUBA1B, TULP3, TXN, TYMP, U2AF2, U2SURP, UACA, UBAP2L, UBE2B, UBE2I, UBE2Z, UBQLN4, UBTF, UBXN2A, UGP2, ULK3, ULK4, UNC13B, UPB1, USP2, USP31, USP6, UXS1, VAPB, VARS2, VASH1, VASH2, VAV2, VCAN, VGLL3, VIL1, VMO1, VPS37C, VPS9D1, VSIG10L, VSTM2L, VWA3B, WARS1, WDPCP, WFDC8, WHRN, WIF1, WNK4, WSB1, WT1, WWOX, XBP1, XK, XPNPEP3, XPO6, XYLT2, YBX3, YIPF2, YWHAH, YY1AP1, ZBED6, ZBTB32, ZBTB7A, ZC3H12C, ZC3H7B, ZCCHC3, ZDHHC11, ZDHHC18, ZDHHC8, ZEB2, ZFHX2, ZFHX3, ZFP41, ZMIZ2, ZMYM6, ZNF160, ZNF205, ZNF280B, ZNF444, ZNF446, ZNF462, ZNF479, ZNF496, ZNF503, ZNF512B, ZNF536, ZNF589, ZNF683, ZNF688, ZNF721, ZNF768, ZNF785, ZNF827, ZNF843, ZXDC

Column: pone.0064868.s002.xlsx-SI_FigsS1-S3-Top_640_increased_n_640
Genes (563): AAK1, ABCC10, ABI2, ABI3BP, ACSM2A, ACSS2, ADAM23, ADAM8, ADAMTS6, ADCY1, ADD2, ADGRE1, AGBL4, AGFG1, AGPAT3, AGPAT4, AHCYL1, AHNAK, AKAP12, AKR1C1, ALK, AMPH, ANKRD22, ANPEP, AP3D1, APOL1, APOL2, APP, AQP9, ARHGAP26, ARHGEF40, ARID5A, ASAP2, ASPNAT, ATF3, ATF5, ATG16L2, ATP1B1, ATP6V0A2, ATP6V0E1, ATP8B2, B2M, B4GALT5, BATF, BATF3, BCAS1, BCL2L1, BCL2L14, BCL3, BGN, BHLHE22, BNC2, BRINP2, C1QA, C1QB, C1QC, C5orf24, CA12, CACHD1, CACNA1E, CALR, CAMK1D, CAMSAP1, CARD9, CARM1, CASZ1, CBX6, CCDC150, CCDC50, CCDC85C, CCL17, CCL19, CCL22, CCL4, CCL5, CCND2, CCR7, CD109, CD274, CD44, CD80, CD86, CDC14A, CDC25A, CDC42BPB, CDKN1A, CEBPB, CELSR3, CEMIP, CES4A, CFAP91, CFLAR, CHST7, CISH, CLASP1, CLC, CLCN5, CLK4, CLNS1A, COA1, COL1A1, COL1A2, COL3A1, COL6A1, COL6A3, COL6A5, COL6A6, COL7A1, COL9A2, COXFA4L3, CPB2, CPNE4, CPVL, CSF1, CTSB, CTSC, CTTN, CX3CL1, CXADR, CXCL9, CXCR3, CYB561, CYP19A1, CYP27B1, CYP4Z1, CYTH2, DCBLD1, DDHD1, DDIT4, DDR1, DENND5A, DGKQ, DHRS2, DLX4, DNASE1L3, DND1, DNMT3A, DRC9, DST, DTNA, DUSP1, DUSP4, DUSP5, DYNC2LI1, E2F3, EBI3, ECHDC3, EGFL6, EHBP1, EHF, ELAVL2, ELOVL7, EMILIN2, EML1, EMP3, ENO3, EP400, EPDR1, EPG5, EPHB1, EPOP, ERC2, ESR1, ETS2, ETV6, F12, F13A1, FABP6, FAM186A, FAM78B, FDXR, FER, FGGY, FGR, FLRT3, FNBP1L, FNIP2, FOSB, FOSL2, FOXC1, FOXD1, FRMD4A, FSCN1, FUS, FZD2, GAD1, GAP43, GBP2, GLDC, GNA15, GOLIM4, GPATCH2L, GPM6B, GPR132, GPR153, GPR171, GPR26, GPRIN2, GRIN2A, GZMB, HAPLN3, HDGFL3, HEATR6, HELB, HERC5, HIPK2, HK2, HK3, HNRNPC, HOMER1, HOXA10, HOXC6, HOXD13, HOXD8, HSD3B7, ICAM1, ID2, IER3, IFFO2, IGF1R, IGF2BP1, IGF2BP2, IGSF3, IGSF6, IKZF4, IL13, IL13RA1, IL15, IL17RA, IL1R1, IL1R2, IL22RA2, IL26, IL2RA, IL3RA, IL4I1, IL5RA, IL6, IL7R, INHBA, INHBE, IRF1, ISL1, ISX, ITGAX, ITPRIPL2, JAG1, JAKMIP1, JAM2, JAML, JPH4, JUN, JUNB, KAZN, KCND3, KCNJ2, KCNN2, KCNQ2, KDSR, KIAA1549L, KIF5A, KIFC2, KLC2, KLF7, KSR1, LDLR, LGALS2, LIMD1, LMNA, LPIN2, LRP2, LRPPRC, LRRTM2, LTA, LUM, MAFF, MAGEB2, MAGI1, MAML2, MANEAL, MAOA, MAP3K13, MAP4, MAP6, MAPK11, MAPKAPK3, MAPKBP1, MARVELD2, MARVELD3, MAST4, MB21D2, MBOAT2, MCOLN3, MCTP1, MEIOC, MEIS1, MGLL, MGST3, MICAL2, MMD, MNX1, MORF4L2, MPPED2, MRPS5, MT-ND2, MT-ND6, MT1E, MT1G, MT1H, MT1HL1, MT1X, MT2A, MUC1, MYBPC2, MYO1G, MYOF, N4BP2L1, NAA25, NAPSA, NAV1, NDUFS8, NEURL3, NEXN, NFAT5, NFIB, NFIC, NFIL3, NFKBIA, NFKBID, NHLH1, NICOL1, NLN, NOL3, NOL4L, NR2F2, NRIP3, NSF, NT5DC4, NTRK3, OCIAD1, OPHN1, OSBPL6, OSM, OSR2, OTUD7B, OXTR, P4HA2, PAGR1, PAK1, PAK3, PAQR7, PARVB, PBX1, PCED1A, PCGF2, PCNX1, PCSK5, PDGFRA, PERP, PGAP1, PGF, PHF21B, PHKA1, PHLDA2, PIK3R5, PLA1A, PLA2G12B, PLAU, PLEKHA5, PLIN5, PLP2, PLXNC1, PNPLA3, POLR1B, POTEM, PPFIA3, PPFIBP1, PPP1R12B, PPP2R1B, PPP6R2, PRAME, PRDM13, PRL, PRR5L, PRRC2C, PRRT3, PSMD7, PSTPIP2, PTGER4, PTP4A3, PTPRG, PTPRO, PXDC1, QSOX1, RAB11FIP3, RAB13, RAB3IP, RAB6A, RAPGEF2, RAPH1, RASSF4, RBMS1, RCAN2, RCN1, RDH11, RFFL, RHEBL1, RHOF, RIDA, RIMS2, RIOK3, RNF157, RNF183, RNF207, RNF213, RORA, RORC, RPL37A, RPL38, RTN1, RUNX2, RYBP, SAMHD1, SATB1, SCD5, SEC61A2, SEMA4C, SEMA6A, SERPINA1, SERPINB1, SERPINB6, SGPL1, SHOX2, SHROOM1, SIM1, SKAP2, SKI, SLAMF8, SLC11A2, SLC13A4, SLC19A1, SLC1A3, SLC20A1, SLC22A3, SLC22A4, SLC25A16, SLC25A23, SLC25A29, SLC26A11, SLC26A4, SLC27A2, SLC2A6, SLC35E2B, SLC37A3, SLC4A11, SLC4A4, SLC5A3, SLC7A11, SLCO1A2, SMAD6, SNAP25, SOCS1, SOCS2, SOCS3, SOD2, SORD, SOX11, SOX13, SOX4, SOX6, SPG7, SPIRE1, SPPL3, SQSTM1, SREK1, SRGAP1, STAT1, STAT5A, STEAP1, STEAP1B, STEAP3, STMN3, SULF2, SUN1, SV2A, SV2C, SYMPK, SYTL3, TAOK1, TAP1, TBC1D22B, TBX21, TBX5, TDG, TENM2, TFPI2, TGFBR3, THSD7A, THY1, TIMCC, TIMM8A, TIMP1, TLE1, TLR8, TMEFF2, TMEM106A, TMEM164, TMEM217, TMEM273, TMEM43, TMTC1, TNFAIP2, TNFAIP3, TNFAIP6, TNFRSF10B, TNFRSF11A, TNFRSF8, TNPO2, TNRC6A, TRD, TRIM10, TRIM15, TRIM4, TRIM46, TRPC1, TSPAN4, TTC39A, TTLL6, TUBA1A, TXN, TYMP, UBE2I, UBE2Z, UPB1, VASH2, VSIG10, VSTM2L, WARS1, WNT2, WNT5A, WT1, XBP1, XYLT2, YBX3, YIPF2, YWHAH, YY1AP1, ZBTB32, ZBTB7A, ZC3H12C, ZC3H7B, ZDHHC11, ZEB2, ZFC3H1, ZFHX3, ZMIZ2, ZNF462, ZNF503, ZNF512B, ZNF536, ZNF785, ZNF827, ZYG11A

Column: pone.0064868.s002.xlsx-SI_FigsS1-S3-Top_484_increased_n_484
Genes (426): AAK1, ABCC10, ACSS2, ADAM8, ADAMTS18, ADAMTS6, ADD2, ADGRE1, ADRB2, AGBL4, AGPAT3, AGPAT4, AHCYL1, AHNAK, AKAP12, ALDH8A1, AMPH, ANKRD22, ANPEP, APOL1, APOL2, AQP9, ARHGAP26, ARHGAP5, ARHGEF40, ARID5A, ATF3, ATF5, ATG16L2, ATP1B1, ATP6V0A2, ATP6V0E1, B2M, B3GNT5, B4GALT5, BATF3, BCAS1, BCL2L1, BCL2L14, BDP1, C1QA, C1QB, C1QC, CA12, CACHD1, CACUL1, CALR, CAMK1D, CAMSAP1, CAMSAP2, CAPN2, CARD10, CARD9, CARM1, CBX6, CCDC50, CCL17, CCL19, CCL22, CCL5, CCL8, CCND2, CCR7, CD274, CD44, CD86, CDC25A, CDC42BPA, CDC42BPB, CDKN1A, CDS1, CEBPB, CELSR3, CES4A, CFAP91, CFLAR, CFTR, CHST7, CISH, COA1, COL1A1, COL1A2, COL4A5, COL6A1, COL6A3, COL7A1, COL9A2, COLGALT2, CPNE4, CPNE7, CPVL, CTSB, CTSC, CTTN, CXCL10, CXCL2, CXCL9, CYP19A1, CYP27B1, CYP4Z1, CYTH2, DBN1, DCBLD1, DDHD1, DENND5A, DGKG, DHRS2, DNAI2, DND1, DRC9, DST, DUSP1, DUSP4, DUSP5, EBI3, EHF, ELAVL3, ELF3, ELOVL7, EMILIN2, EML1, EMP3, ENO3, EP400, EPDR1, ERC2, ETV5, ETV6, EXOSC2, F12, FAT3, FDXR, FER, FGL2, FGR, FLVCR2, FNBP1L, FNIP2, FOSB, FOSL2, FOXC1, FSCN1, FUS, FZD2, GABRB2, GADL1, GALM, GAP43, GGT1, GLB1L3, GNA15, GOLIM4, GPR132, GPR161, GPR26, GPR84, GSS, GZMB, GZMH, HAPLN3, HDGFL3, HEATR6, HK2, HK3, HOXB9, HOXC6, HSPA6, ICAM1, ID2, IER3, IFFO2, IGF1R, IGF2BP1, IGF2BP2, IGSF3, IL13, IL15, IL1R1, IL1R2, IL1RN, IL2RA, IL5RA, IL6, IRF1, ITPRIPL2, JAG1, JAG2, JAKMIP1, JPH4, JUN, JUNB, KAZN, KCND3, KCNJ2, KCNN2, KIAA1549L, KIF21A, KIFC2, KLF9, KSR1, LAMP3, LDB3, LDLR, LEF1, LIMD1, LIN28B, LMNA, LPP, LRP11, LRP12, LRRFIP2, LTA, MAML2, MAOA, MAP1B, MAPK11, MAPKBP1, MAST4, MB21D2, MEIOC, MEOX1, MGST3, MICAL2, MLLT3, MMD, MORF4L2, MPPED2, MRPS5, MSC, MT-ND6, MT1E, MT1F, MT1G, MT1H, MT1HL1, MT1X, MT2A, MUC1, MYADM, MYO19, MYOF, NAA30, NABP1, NANOG, NAV1, NEURL3, NFAT5, NFIB, NFIC, NFKBIA, NFKBID, NHLH1, NICOL1, NME7, NOL3, NOL4L, NRCAM, NSF, ONECUT2, OSBPL6, OTP, OTUD7B, OXTR, P4HA2, PAGR1, PAK1, PARVB, PBX4, PCED1A, PCGF2, PCNX1, PCSK5, PDGFRA, PDGFRL, PDLIM5, PERP, PGAP1, PHF21B, PHLDA1, PHLDA2, PIK3R5, PLA1A, PLAUR, PLEKHA5, PLIN5, POLR1B, PPFIA3, PPFIBP1, PPP2R1B, PPP6R2, PRDM13, PROSER2, PRRT3, PRSS16, PSTPIP2, PTP4A3, PTPRG, PTPRO, PXDC1, RAB11FIP3, RAB13, RASSF4, RBPJ, RCAN2, RCN1, RFFL, RHEBL1, RNF183, RNF213, RNF31, RORA, RPL37A, RPL38, RRAD, RTCB, RTN1, SAMHD1, SCD5, SEC61A2, SEMA3F, SEMA4C, SEMA6A, SERPINB1, SERPINB6, SEZ6L, SH3RF2, SHOX2, SIX1, SIX3, SLAMF8, SLC11A2, SLC17A6, SLC19A1, SLC25A23, SLC25A29, SLC26A4, SLC27A2, SLC2A3, SLC2A6, SLC35G3, SLC37A3, SLC4A11, SLC5A3, SLITRK6, SOCS1, SOCS2, SOCS3, SOD2, SORD, SOX13, SOX4, SOX6, SPG7, SQLE, SQSTM1, SRGAP1, STAT1, STAT5A, STC1, STEAP1B, STEAP3, STEAP4, STK33, STOML1, STYK1, SYTL3, TAB3, TAP1, TBC1D22B, TBX21, TDG, TENM2, TFAP2B, TFPI2, TGFBI, THSD7A, TIMM8A, TIMP1, TLCD5, TLR8, TMEFF2, TMEM106A, TMEM217, TMEM273, TMEM43, TMOD1, TMTC1, TNF, TNFAIP3, TNFAIP6, TNFRSF10B, TNFRSF11A, TNFRSF8, TNIP2, TNN, TNPO2, TRD, TRIM46, TRPC1, TSLIG3A, TTC39A, TUBA1A, TXN, TYMP, UBE2Z, UPB1, VASH2, VGLL3, WARS1, WIF1, WT1, XK, XYLT2, YBX3, YIPF2, YY1AP1, ZBTB32, ZBTB7A, ZC3H12C, ZDHHC11, ZEB2, ZNF462, ZNF503, ZNF512B, ZNF536, ZNF785

Column: pone.0064868.s002.xlsx-SI_FigsS1-S3-Top_640_decreased_p_0_01_FC_2_n_640
Genes (598): ABI1, ABLIM1, ACTB, ACYP2, ADAM28, ADARB1, ADD3, ADGRG5, ADH5, AFF3, AICDA, AKAP11, AKAP19, ALDH2, ALDH5A1, ALOX5, ALYREF, AMIGO2, AMZ2, ANKRD29, ANP32E, ARHGAP9, ARHGDIB, ARL5A, ARPC3, ASB13, ASF1A, ATF1, ATM, ATMIN, ATOSA, ATP10D, ATP2A3, ATP5MG, ATP6V1C1, ATPAF1, B3GALNT1, BACH2, BAG2, BANK1, BAZ2B, BBX, BCAR3, BCOR, BEX4, BIK, BKGD, BLK, BLNK, BLOC1S6, BNIP2, BPNT1, BRWD1, BTG2, BTNL9, C11orf58, C16orf54, C6orf62, CAMK2D, CAPZA2, CASD1, CASP4, CCDC126, CCDC141, CCDC18, CCDC186, CCDC28A, CCDC69, CCDC88A, CCNA2, CCNDBP1, CCNG2, CCNI, CD180, CD19, CD22, CD27, CD37, CD38, CD48, CD52, CD53, CD69, CD72, CD79A, CD79B, CD9, CDH1, CDH11, CDK1, CDK5R1, CDKN2C, CDKN3, CDV3, CENPE, CENPQ, CENPU, CEP41, CEP57, CKAP2, CKAP5, CLCN4, CLEC2D, CLIC4, CLIP4, CLU, CMPK2, CNOT6L, CNOT8, COBLL1, COG6, COMMD4, COMMD8, CORO1A, COTL1, CPM, CPNE3, CPNE5, CR1, CR2, CREM, CSTA, CTDSPL2, CUL3, CXCL14, CXXC5, CYB5R4, CYFIP2, DBF4, DCK, DCPH1, DEF8, DENND2D, DENND5B, DEPDC1, DESI2, DHRS9, DHX15, DIPK1A, DLAT, DNAJB9, DNAJC10, DNER, DOCK11, DOCK8, DOCK9, DRAM2, DRC8, DSP, DUT, E2F5, EAF2, EBF1, EDEM1, EGLN1, EIF3J, ELF1, ELK3, EML6, EPHX2, ERBIN, ETNK1, EVI2A, EVI2B, EXOC5, EZR, FAM107B, FAM117B, FAM149B1, FAM3C, FAM76B, FBXO11, FBXO8, FCAMR, FCRL1, FCRL2, FCRL3, FCRL5, FCRLA, FDCSP, FGD6, FGFR1OP2, FLI1, FNTA, FOXO1, FUCA1, FYB1, FYTTD1, GABPA, GAPDH, GAPT, GATM, GCHFR, GCSAM, GDI2, GEM, GFOD1, GGA2, GIMAP2, GIN1, GJA1, GLCCI1, GLIPR1, GLRX3, GMDS, GNA13, GNB5, GOLM2, GON7, GPALPP1, GPAM, GPNMB, GPR160, GPR18, GPR82, GPSM2, GPX7, GRAMD1C, GTPBP10, H2AZ2, HADH, HAT1, HAUS1, HDDC2, HELQ, HHEX, HLA-DOB, HLA-DQB1, HLA-DRA, HLTF, HMCES, HMMR, HOPX, HPGD, HS2ST1, HSP90AB1, HSPA8, HTR3A, ID3, IFNLR1, IGF1, IGL, IL16, ILF2, INPP5D, IPO5, IRAG2, IRS1, ITGB1, ITGB2, ITGB3BP, ITK, ITM2A, JAK1, JAZF1, JCHAIN, JMJD1C, KANK1, KAT2B, KATNAL1, KBTBD8, KCNQ5, KCTD12, KIF11, KLF12, KLHL14, KLHL24, KLHL29, KLHL5, KLHL6, KMO, KNL1, KRCC1, KRIT1, LACC1, LACTB2, LANCL1, LAPTM5, LCK, LCP1, LDLRAD4, LMO2, LPIN1, LPP, LPXN, LRRC34, LSM14A, LTB, LY86, LYPLAL1, LYSMD2, LYZ, LZIC, MACROD2, MAD2L1, MAL2, MALT1, MAML3, MANEA, MAP2, MAP4K4, MARCHF1, MARF1, MATN2, MBD4, MBNL2, MBNL3, MCC, MDFIC, MED21, MED30, MEF2C, METAP2, METTL18, METTL21A, MIOS, MITD1, MME, MND1, MOB3A, MPC2, MPHOSPH9, MS4A1, MS4A7, MSH2, MTF2, MTMR12, MYBL1, MZB1, NAA38, NAA50, NAP1L5, NDC1, NEIL1, NET1, NFATC1, NFATC3, NFYB, NIBAN3, NIN, NLRC3, NLRP4, NRIP1, NUDCD2, NUDT21, NUP88, OAZ1, OGFRL1, OIP5, OSBPL10, OSBPL11, P2RX5, P2RY12, P2RY8, PAG1, PAPOLA, PAPPA, PBK, PCED1B, PCGF5, PDGFD, PELI1, PEX2, PGK1, PHTF2, PIK3AP1, PIK3CA, PIP4K2A, PKHD1L1, PLCB4, PLCL2, PLEKHA2, PLEKHF2, PM20D2, PNOC, POLE3, POU2AF1, POU2F2, PPP1CB, PPP1R16B, PPP1R2, PPP2R5C, PPP3CA, PPP3CB, PRDM15, PRDX2, PRKACB, PRKCB, PRKCD, PRKCH, PRKD3, PRPF18, PRPSAP2, PRRC1, PRUNE2, PSIP1, PSMA8, PTEN, PTPRC, PTPRCAP, PTS, PXK, QPCT, RAB1A, RAB4A, RABEP1, RALGPS2, RAPGEF5, RARRES1, RASA1, RASGEF1A, RASGRP3, RASSF6, RBBP4, RC3H2, RCAN3, RCBTB2, RCHY1, RCSD1, REL, RESF1, RFC1, RFC3, RGS13, RGS5, RHOA, RHOH, RHOQ, RIPOR2, RNASEL, RNASET2, RNGTT, RPA1, RPAP3, RPF1, RPL3, RPRD1A, RRAS2, RTN4IP1, RUBCNL, RWDD2B, SAMTOR, SCARA3, SCOC, SCP2, SCRN3, SEC62, SEL1L3, SELENOP, SELENOT, SERPINE2, SET, SETDB2, SGMS1, SGPP1, SH3GLB1, SH3RF1, SH3TC1, SIAH2, SKAP2, SKIC8, SLBP, SLC15A2, SLC1A2, SLC1A4, SLC2A5, SLC30A4, SLC39A10, SLC40A1, SMAD9, SMARCA4, SMC2, SMCHD1, SMDT1, SMIM14, SMIM20, SMOC2, SNX1, SNX2, SNX3, SNX30, SNX5, SORL1, SP3, SPARC, SPC25, SPDL1, SPINK2, SPOPL, SPRED2, SRGN, SRSF10, SSBP2, ST6GAL1, STAG2, STAG3, STAP1, STK17A, STK17B, STK39, STMP1, STRBP, STS, STX7, SUCLG2, SUSD3, SWAP70, SYBU, SYK, SYNE1, SYNE2, SYNM, SYPL1, SYTL1, TAF5, TAGAP, TASOR2, TBC1D1, TBL1XR1, TCEA1, TCL1A, TERF2, TEX9, TGFBR2, THAP1, TIAM1, TLR10, TMEM126B, TMEM131L, TMEM150C, TMEM163, TMEM243, TMEM64, TMSB15A, TMT1A, TNFRSF17, TOM1L1, TOX, TPD52, TPRKB, TPT1, TRAF5, TRAPPC11, TRIM13, TRMT13, TRMT1L, TSPAN13, TTC9, TUBA4A, TXLNG, UBE2G1, UBE2H, UBE2J1, UBE2Q2, UGP2, UGT8, UQCRC2, USF3, USP53, USP6NL, USPL1, VAMP4, VAV3, VGLL4, VIT, VNN1, VNN2, VPREB3, VTA1, WAPL, WASHC4, WIPF1, WLS, XRCC4, YEATS4, YWHAB, ZBTB14, ZCCHC7, ZFAND4, ZHX2, ZKSCAN7, ZMAT1, ZMYM1, ZNF106, ZNF107, ZNF12, ZNF165, ZNF277, ZNF280D, ZNF318, ZNF415, ZNF439, ZNF608, ZNF711, ZNF75A, ZNF83, ZNF831, ZNF91

Column: pone.0064868.s002.xlsx-SI_FigsS1-S3-Top_484_decreased_n_484
Genes (453): ABLIM1, ACTB, ACYP2, ADAM28, ADARB1, ADD3, ADGRG5, ADH5, AFF3, AICDA, AKAP19, ALDH2, ALDH5A1, ALOX5, AMIGO2, ANKRD29, ANP32E, ARHGAP9, ARHGDIB, ARL5A, ARPC3, ASB13, ASF1A, ATF1, ATM, ATOSA, ATP10D, ATP2A3, ATP5MG, ATP6V1C1, B3GALNT1, BACH2, BAG2, BANK1, BCOR, BEX4, BIK, BLK, BLNK, BLOC1S6, BNIP2, BPNT1, BTNL9, C16orf54, C6orf62, CAMK2D, CAPZA2, CASD1, CASP4, CCDC141, CCDC18, CCDC28A, CCDC69, CCDC88A, CCNA2, CCNDBP1, CCNG2, CCNI, CD19, CD22, CD27, CD37, CD48, CD52, CD69, CD72, CD79A, CD79B, CD9, CDK5R1, CDKN2C, CDKN3, CENPE, CENPU, CEP57, CKAP2, CLEC2D, CLIC4, CLU, CMPK2, CNOT8, COBLL1, COMMD8, CORO1A, COTL1, CPM, CPNE3, CPNE5, CR1, CR2, CREM, CSTA, CTDSPL2, CUL3, CXCL14, CXXC5, CYB5R4, DBF4, DCK, DCPH1, DENND2D, DENND5B, DEPDC1, DHRS9, DHX15, DIPK1A, DLAT, DNAJB9, DNAJC10, DNER, DOCK11, DOCK8, DRAM2, DSP, DUT, E2F5, EAF2, EDEM1, ELK3, EML6, ETNK1, EVI2A, EVI2B, EZR, FAM107B, FAM117B, FAM3C, FAM76B, FBXO11, FCAMR, FCRL1, FCRL2, FCRL3, FCRLA, FDCSP, FGD6, FLI1, FOXO1, FUCA1, FYB1, FYTTD1, GABPA, GAPDH, GAPT, GATM, GCHFR, GCSAM, GDI2, GEM, GIMAP2, GIN1, GJA1, GLIPR1, GLRX3, GMDS, GNA13, GOLM2, GON7, GPALPP1, GPAM, GPNMB, GPR160, GPR18, GPSM2, GPX7, HAT1, HDDC2, HELQ, HHEX, HLA-DOB, HLA-DRA, HLTF, HMCES, HPGD, HS2ST1, HSP90AB1, HSPA8, HTR3A, ID3, IFNLR1, IGF1, IGL, IL16, ILF2, IPO5, IRAG2, IRS1, ITGB1, ITK, ITM2A, JAK1, JAZF1, JCHAIN, JMJD1C, KANK1, KAT2B, KBTBD8, KCNQ5, KCTD12, KIF11, KLF12, KLHL14, KLHL24, KLHL29, KLHL5, KMO, KRCC1, LACC1, LACTB2, LANCL1, LAPTM5, LCK, LCP1, LDLRAD4, LMO2, LPIN1, LPP, LRRC34, LSM14A, LY86, LYPLAL1, MACROD2, MAD2L1, MAL2, MALT1, MAML3, MANEA, MAP2, MAP4K4, MARCHF1, MARF1, MATN2, MBD4, MBNL3, MCC, MDFIC, MED21, MED30, MEF2C, METAP2, METTL18, MIOS, MME, MND1, MS4A1, MS4A7, MSH2, MTF2, MYBL1, MZB1, NAA38, NAA50, NAP1L5, NDC1, NEIL1, NET1, NFATC1, NFATC3, NFYB, NIBAN3, NIN, NLRC3, NLRP4, NRIP1, NUP88, OAZ1, OSBPL10, P2RX5, P2RY12, P2RY8, PAG1, PAPOLA, PAPPA, PBK, PCED1B, PDGFD, PELI1, PGK1, PHTF2, PIK3AP1, PIK3CA, PIP4K2A, PKHD1L1, PLCB4, PLEKHA2, PLEKHF2, PNOC, POLE3, POU2AF1, POU2F2, PPP1CB, PPP1R2, PPP2R5C, PPP3CA, PPP3CB, PRDM15, PRDX2, PRKCB, PRKCD, PRKCH, PRKD3, PRPSAP2, PRUNE2, PSIP1, PSMA8, PTEN, PTPRC, PTPRCAP, PXK, QPCT, RAB1A, RABEP1, RALGPS2, RARRES1, RASA1, RASGEF1A, RASGRP3, RASSF6, RC3H2, RCBTB2, RCHY1, RCSD1, REL, RESF1, RFC1, RGS13, RHOA, RHOH, RHOQ, RIPOR2, RNASEL, RNASET2, RNGTT, RPA1, RPAP3, RPF1, RPRD1A, RRAS2, RTN4IP1, RUBCNL, RWDD2B, SCARA3, SCOC, SEC62, SEL1L3, SELENOP, SELENOT, SERPINE2, SET, SETDB2, SGMS1, SGPP1, SH3RF1, SKIC8, SLC1A4, SLC2A5, SLC30A4, SLC40A1, SMAD9, SMDT1, SMIM14, SMIM20, SNX1, SNX2, SNX3, SNX30, SORL1, SP3, SPC25, SPDL1, SPINK2, SPOPL, SPRED2, SRGN, SRSF10, SSBP2, ST6GAL1, STAG3, STAP1, STK17A, STK17B, STK39, STMP1, STRBP, STS, STX7, SUSD3, SWAP70, SYBU, SYK, SYNE1, SYNE2, SYNM, SYPL1, SYTL1, TAF5, TAGAP, TASOR2, TBL1XR1, TCEA1, TCL1A, TERF2, TEX9, THAP1, TLR10, TMEM126B, TMEM131L, TMEM150C, TMEM163, TMEM243, TMEM64, TMSB15A, TMT1A, TNFRSF17, TOM1L1, TOX, TPD52, TPRKB, TRAF5, TRAPPC11, TSPAN13, UBE2G1, UBE2J1, UBE2Q2, UGP2, UGT8, UQCRC2, USF3, USP53, USP6NL, VAMP4, VAV3, VIT, VNN2, VPREB3, WASHC4, WIPF1, WLS, YWHAB, ZBTB14, ZCCHC7, ZFAND4, ZNF106, ZNF107, ZNF12, ZNF277, ZNF280D, ZNF415, ZNF439, ZNF711, ZNF75A, ZNF83, ZNF91
